Paper: PMC10977429
Gene lists read by software from the paper's tables and supplementary files (Rummagene). Names were converted to human gene symbols, whatever the organism studied; row order is not kept.

Column: JCMM-28-e18278.nxml-TABLE_1-Diseases
Genes (11): KLF10, KLF11, MID1, KLF6, KLF8, KLF3, KLF15, KLF7, KLF5, KLF9, KLF4

Column: JCMM-28-e18278.nxml-TABLE_1-KLFs
Genes (5): KLF2, KLF4, KLF7, KLF10, KLF9
